Source: Rummagene, which extracts columns of genes from supplementary tables. Genes are given as human symbols even where the study used another organism, and not in the table's order.

Genes (6): ABCA1, CD36, HDAC9, LPL, NR2C2, PCSK9
Column: diagnostics-14-01981.nxml-Table_1-Target_Associated_with_Atherosclerosis

Paper: PMC11394555
